Gene lists read by software from the paper's tables and supplementary files (Rummagene). Names were converted to human gene symbols, whatever the organism studied; row order is not kept.

Genes (7): MLXIPL BDNF POR AHR ABCG2 EFCAB5 GCKR
Column: v1.xml-Table_1-Closest_Gene

Paper: PMC4388784
